Paper: PMC12011585
Source: Rummagene, which extracts columns of genes from supplementary tables. Genes are given as human symbols even where the study used another organism, and not in the table's order.

Column: Table1.xlsx-Supplementary_Table_1-Supplementary_Table_1_808_differentially_methylated_genes_in_tumor_samples_compared_to_normal_samples_from_PR_H_L_men
Genes (718): ABHD17A ABHD18 ABTB1 ACADVL ACAP3 ACHE ACTN1 ACTR1B ACVRL1 ADAM33 ADAMTSL2 ADCY5 ADGRB2 ADRA1A ADRM1 ADSS1 AEBP1 AGAP6 AGR3 AGT AGXT AHDC1 AHNAK2 AIRE AKAP17A AKT1S1 ALDH3A1 ALDH3B1 ALS2CL AMN AMOTL2 AMPD2 AOC3 AP5B1 APEH APOBEC1 ARFGAP1 ARFRP1 ARHGAP33 ARHGEF16 ARHGEF17 ASB2 ASPG ASPNAT ATAD5 ATOH8 ATP4B ATXN7L3 B3GNT7 B4GALNT1 B4GALNT2 BAHCC1 BAIAP2 BAIAP3 BAP1 BBOF1 BCAR1 BCL6 BEGAIN BEST4 BGN BHLHE40 BICDL2 BIN1 BIN2 BIN3 BMF BMP4 BRSK2 BTG2 C1QTNF6 C1QTNF8 C1orf35 C4orf54 C9orf57 CABLES2 CABP7 CACFD1 CACNA1G CACNA1H CAPN10 CARD9 CARMIL2 CASKIN2 CBARP CBFA2T3 CBX4 CBX6 CCDC127 CCDC17 CCDC85C CCDC9B CCN1 CCND2 CCR7 CD2BP2 CD81 CD93 CDAN1 CDC25C CDC34 CDHR5 CDK9 CDX1 CELSR2 CELSR3 CENPB CENPI CEP170B CES2 CHPF CHRNA4 CHST1 CHST3 CIC CILP2 CIRBP CLCNKA CLCNKB CLEC2B CLEC4C CLK3 CLPTM1L CLUH CMIP CMKLR2 CNIH2 CNTFR COASY COL16A1 COL18A1 COL1A1 COL20A1 COL5A1 COL6A1 COL6A2 COL7A1 COPS9 CORO1B CPNE6 CPTP CPXM1 CRB2 CRELD2 CRLF2 CRYAB CSF1 CSPG4 CSRNP1 CSTB CXCL12 CXCR5 CXXC1 CXXC5 CYB5R2 CYBA CYLC1 CYP1B1 CYP26B1 CYP2W1 DCAF15 DCHS1 DDAH2 DDX41 DDX5 DEGS2 DERL3 DGAT1 DGAT2L6 DHRS12 DKK3 DLK1 DLL1 DMAP1 DNAJB2 DNAJB5 DOK7 DPP7 DPPA2 DTX3 DUSP5 DUSP7 DUSP8 DUXA DVL1 ECM1 EDN2 EFCAB3 EFEMP2 EFNB1 EGFL7 EHBP1L1 ELFN2 ELOVL1 EMILIN1 EPN3 ERICH1 ESRP2 ETS2 EVX2 EXD1 EXOC3L4 F2RL3 F7 FAM131C FAM133A FAM163B FAM167A FAM86B2 FAM90A11 FAM90A12 FAM90A24 FANCD2 FBRS FBRSL1 FCAR FGF17 FGF22 FGF8 FGFR3 FGFRL1 FHIP2B FLNA FLNC FLT3 FMNL1 FOSL2 FOXF2 FOXO6 FSTL3 FTCD FURIN FZR1 GABPB2 GAL3ST3 GALNS GALNT9 GAPDH GAS2L1 GATA2 GATA5 GDF10 GDF3 GDF7 GDI1 GDPD1 GIP GJB1 GLIS2 GLOD5 GNA11 GNAO1 GPBAR1 GPC1 GPR108 GPR137 GPR162 GPR20 GPR3 GPS1 GPSM1 GPX3 GRAMD4 GRIN3B GRK1 GSDMD GSE1 GUK1 H6PD HAS3 HAUS7 HCFC1 HCRTR1 HDAC7 HDGF HELZ2 HGFAC HIC1 HIP1R HLA-A HOXA11 HOXD10 HPCA HR HRAS HSPB7 HTRA3 ICAM5 IFIT5 IGSF8 IGSF9B IMPDH2 INF2 INKA2 INPP5A INPP5E INTS1 IQSEC1 IRF2BP1 IRF7 ISL1 ISYNA1 ITGB2 ITPKB ITPRIP JAG2 KCNH2 KCNH3 KCNK15 KCNK3 KCNQ1 KCNQ2 KCNS1 KCTD17 KCTD5 KDM6B KHSRP KIF26A KISS1 KLC2 KLF10 KLF15 KLF16 KLF2 KLF4 KLHL17 KLHL30 KLHL40 KMT5C KRT14 KRT16 KRT17 KRT5 KRT80 LAPTM5 LDHC LDHD LDLRAP1 LENG8 LGALS3BP LIF LIMS2 LMF2 LRP1 LRRC14 LRRC32 LSP1 LYL1 LYNX1 LYSMD4 LZTS2 MAB21L4 MAFA MAFK MAGIX MAGT1 MAP2K7 MAPK11 MAPK12 MAPK7 MAPK8IP1 MAT1A MATN1 MBD1 MED1 MED16 MEGF6 MEIOB METRNL MFAP2 MFAP4 MGAT4B MIB2 MIDN MKNK2 MMP14 MMP15 MNT MOB2 MRGPRF MRPL23 MSX2 MTA1 MTCH1 MTHFSD MUC5AC MUC5B MUC6 MUS81 MXRA8 MYBPH MYBPHL MYL3 MYMK MYO1G MYO7A NAB2 NACAD NANOGNB NBEAL2 NCDN NCOR2 NCR1 NECAB3 NES NEU4 NFATC1 NFKB2 NHERF2 NINJ1 NKD2 NLGN2 NLRP2 NLRP5 NLRP8 NME5 NOC2L NOTCH1 NPHS1 NPTX1 NR1D1 NR2F2 NRM NSMF NT5DC2 NTF3 NUP155 NUP210L NUTM2D NXPH3 OCM2 OPLAH OPN4 OSBPL5 OSM OSR1 OTUB2 OTX1 PANK4 PCARE PCGF1 PCYT2 PDCD1 PDCD2L PDGFRB PDLIM2 PER1 PFKL PGF PGGHG PGLYRP2 PHETA2 PHF23 PHYHIP PIGQ PIP5K1C PITX1 PITX2 PLA2G10 PLA2G3 PLCH2 PLD4 PLEC PLEKHG3 PLEKHG4 PLEKHH3 PLEKHN1 PLEKHO1 PLIN1 PLXNA1 PLXNB1 PLXNB2 PLXNB3 PNKP PODN POMGNT2 PPIF PPP1R15A PPP1R3C PRDM13 PRDM16 PRDM8 PRIMA1 PRMT2IP PRR35 PRR7 PRRT1 PTBP1 PTGDR2 PTGDS PTGR3 PTGS1 PTPN22 PUF60 PXDC1 QRFP RAB3IL1 RAPGEF3 RARA RASA3 RASL12 RASSF4 RBBP8NL RBM15B RBM38 RECQL4 REEP4 RELT REM2 RGS14 RGS19 RHBDF1 RHPN2 RIC8A RIPK4 RNF166 RNF183 RNF39 RNF44 RNPEPL1 ROGDI RPGRIP1 RPL13 RPL3 RTL6 RTN4R RXRA S100A16 S100A4 S1PR1 S1PR4 SAMD11 SCARA3 SDC1 SDC3 SDF4 SEC24A SEMA3B SEMA7A SEPTIN14 SEPTIN5 SFTPC SGCA SGSM3 SH2D5 SH3BP1 SH3BP2 SHANK3 SHOX SIRT7 SLC12A7 SLC16A3 SLC16A8 SLC17A9 SLC1A6 SLC25A22 SLC27A3 SLC2A4RG SLC2A6 SLC34A3 SLC35B2 SLC4A11 SLC4A3 SLC5A5 SLC66A2 SLC67A1 SLC6A6 SLC6A8 SLC7A5 SLCO4A1 SLFNL1 SMAD6 SMAD7 SMIM28 SMTNL2 SNAI1 SNN SOD3 SORBS3 SPATA45 SPEG SPHK2 SPINK8 SPPL2B SPTBN5 SRMS SRPK3 SSBP4 SSTR3 SSX5 STAB1 STARD8 STC2 SURF2 SURF6 SUSD2 SYNM SYNPO SYT8 TACR2 TAF1C TAGLN TAGLN2 TBC1D3H TBL3 TBX4 TCIRG1 TEDC1 TENT5B TGFB1I1 TGM1 TH TINAGL1 TLE5 TLNRD1 TMEM132A TMEM177 TMEM201 TMEM240 TMEM250 TMEM255B TMEM259 TMEM37 TMEM43 TNFAIP2 TNFRSF1A TNIP1 TNNT3 TNS1 TOB1 TOLLIP TOR2A TP53AIP1 TP73 TPCN2 TPI1 TPP1 TRAF3IP2 TRAF4 TRAF7 TRAPPC2L TRIB2 TRIM35 TRIM60 TRIML2 TRMT61A TRPM5 TRPV6 TSHZ3 TSPAN15 TSPAN18 TSPAN32 TSPAN4 TSPOAP1 TSPYL2 TSPYL4 TTYH3 TWIST2 TYMP U2AF2 UAP1L1 UBA7 UBALD1 UBC UBXN10 UBXN6 UCKL1 UCP3 ULK1 ULK3 UNC5B USP2 USP21 UTP6 VAC14 VAMP1 VILL VWA1 WDR1 WDR18 WDR76 WDR97 WFIKKN1 WFIKKN2 WFS1 WNK3 WNT4 WNT9A XIRP1 XKR5 YBX2 ZBTB22 ZBTB39 ZBTB42 ZBTB47 ZC3HC1 ZCCHC24 ZDHHC8 ZFPM1 ZFTA ZFTRAF1 ZIM3 ZMIZ1 ZMYND15 ZNF157 ZNF219 ZNF324 ZNF469 ZNF492 ZNF516 ZNF598 ZNF629 ZNF646 ZNF674 ZNF703 ZNF705B ZNF705D ZNF784

Column: Table1.xlsx-Supplementary_Table_1-Unnamed_4
Genes (717): ABHD17A ABHD18 ABTB1 ACADVL ACAP3 ACHE ACTN1 ACTR1B ACVRL1 ADAM33 ADAMTSL2 ADCY5 ADGRB2 ADRA1A ADRM1 ADSS1 AEBP1 AGAP6 AGR3 AGT AGXT AHDC1 AHNAK2 AIRE AKAP17A AKT1S1 ALDH3A1 ALDH3B1 ALS2CL AMN AMOTL2 AMPD2 AOC3 AP5B1 APEH APOBEC1 ARFGAP1 ARFRP1 ARHGAP33 ARHGEF16 ARHGEF17 ASB2 ASPG ASPNAT ATAD5 ATOH8 ATP4B ATXN7L3 B3GNT7 B4GALNT1 B4GALNT2 BAHCC1 BAIAP2 BAIAP3 BAP1 BBOF1 BCAR1 BCL6 BEGAIN BEST4 BGN BHLHE40 BICDL2 BIN1 BIN2 BIN3 BMF BMP4 BRSK2 BTG2 C1QTNF6 C1QTNF8 C1orf35 C4orf54 C9orf57 CABLES2 CABP7 CACFD1 CACNA1G CACNA1H CAPN10 CARD9 CARMIL2 CASKIN2 CBARP CBFA2T3 CBX4 CBX6 CCDC127 CCDC17 CCDC85C CCDC9B CCN1 CCND2 CCR7 CD2BP2 CD81 CD93 CDAN1 CDC25C CDC34 CDHR5 CDK9 CDX1 CELSR2 CELSR3 CENPB CENPI CEP170B CES2 CHPF CHRNA4 CHST1 CHST3 CIC CILP2 CIRBP CLCNKA CLCNKB CLEC2B CLEC4C CLK3 CLPTM1L CLUH CMIP CMKLR2 CNIH2 CNTFR COASY COL16A1 COL18A1 COL1A1 COL20A1 COL5A1 COL6A1 COL6A2 COL7A1 COPS9 CORO1B CPNE6 CPTP CPXM1 CRB2 CRELD2 CRLF2 CRYAB CSF1 CSPG4 CSRNP1 CSTB CXCL12 CXCR5 CXXC1 CXXC5 CYB5R2 CYBA CYLC1 CYP1B1 CYP26B1 CYP2W1 DCAF15 DCHS1 DDAH2 DDX41 DDX5 DEGS2 DERL3 DGAT1 DGAT2L6 DHRS12 DKK3 DLK1 DLL1 DMAP1 DNAJB2 DNAJB5 DOK7 DPP7 DPPA2 DTX3 DUSP5 DUSP7 DUSP8 DUXA DVL1 ECM1 EDN2 EFCAB3 EFEMP2 EFNB1 EGFL7 EHBP1L1 ELOVL1 EMILIN1 EPN3 ERICH1 ESRP2 ETS2 EVX2 EXD1 EXOC3L4 F2RL3 F7 FAM131C FAM133A FAM163B FAM167A FAM86B2 FAM90A11 FAM90A12 FAM90A24 FANCD2 FBRS FBRSL1 FCAR FGF17 FGF22 FGF8 FGFR3 FGFRL1 FHIP2B FLNA FLNC FLT3 FMNL1 FOSL2 FOXF2 FOXO6 FSTL3 FTCD FURIN FZR1 GABPB2 GAL3ST3 GALNS GALNT9 GAPDH GAS2L1 GATA2 GATA5 GDF10 GDF3 GDF7 GDI1 GDPD1 GIP GJB1 GLIS2 GLOD5 GNA11 GNAO1 GPBAR1 GPC1 GPR108 GPR137 GPR162 GPR20 GPR3 GPS1 GPSM1 GPX3 GRAMD4 GRIN3B GRK1 GSDMD GSE1 GUK1 H6PD HAS3 HAUS7 HCFC1 HCRTR1 HDAC7 HDGF HELZ2 HGFAC HIC1 HIP1R HLA-A HOXA11 HOXD10 HPCA HR HRAS HSPB7 HTRA3 ICAM5 IFIT5 IGSF8 IGSF9B IMPDH2 INF2 INKA2 INPP5A INPP5E INTS1 IQSEC1 IRF2BP1 IRF7 ISL1 ISYNA1 ITGB2 ITPKB ITPRIP JAG2 KCNH2 KCNH3 KCNK15 KCNK3 KCNQ1 KCNQ2 KCNS1 KCTD17 KCTD5 KDM6B KHSRP KIF26A KISS1 KLC2 KLF10 KLF15 KLF16 KLF2 KLF4 KLHL17 KLHL30 KLHL40 KMT5C KRT14 KRT16 KRT17 KRT5 KRT80 LAPTM5 LDHC LDHD LDLRAP1 LENG8 LGALS3BP LIF LIMS2 LMF2 LRP1 LRRC14 LRRC32 LSP1 LYL1 LYNX1 LYSMD4 LZTS2 MAB21L4 MAFA MAFK MAGIX MAGT1 MAP2K7 MAPK11 MAPK12 MAPK7 MAPK8IP1 MAT1A MATN1 MBD1 MED1 MED16 MEGF6 MEIOB METRNL MFAP2 MFAP4 MGAT4B MIB2 MIDN MKNK2 MMP14 MMP15 MNT MOB2 MRGPRF MRPL23 MSX2 MTA1 MTCH1 MTHFSD MUC5AC MUC5B MUC6 MUS81 MXRA8 MYBPH MYBPHL MYL3 MYMK MYO1G MYO7A NAB2 NACAD NANOGNB NBEAL2 NCDN NCOR2 NCR1 NECAB3 NES NEU4 NFATC1 NFKB2 NHERF2 NINJ1 NKD2 NLGN2 NLRP2 NLRP5 NLRP8 NME5 NOC2L NOTCH1 NPHS1 NPTX1 NR1D1 NR2F2 NRM NSMF NT5DC2 NTF3 NUP155 NUP210L NUTM2D NXPH3 OCM2 OPLAH OPN4 OSBPL5 OSM OSR1 OTUB2 OTX1 PANK4 PCARE PCGF1 PCYT2 PDCD1 PDCD2L PDGFRB PDLIM2 PER1 PFKL PGF PGGHG PGLYRP2 PHETA2 PHF23 PHYHIP PIGQ PIP5K1C PITX1 PITX2 PLA2G10 PLA2G3 PLCH2 PLD4 PLEC PLEKHG3 PLEKHG4 PLEKHH3 PLEKHN1 PLEKHO1 PLIN1 PLXNA1 PLXNB1 PLXNB2 PLXNB3 PNKP PODN POMGNT2 PPIF PPP1R15A PPP1R3C PRDM13 PRDM16 PRDM8 PRIMA1 PRMT2IP PRR35 PRR7 PRRT1 PTBP1 PTGDR2 PTGDS PTGR3 PTGS1 PTPN22 PUF60 PXDC1 QRFP RAB3IL1 RAPGEF3 RARA RASA3 RASL12 RASSF4 RBBP8NL RBM15B RBM38 RECQL4 REEP4 RELT REM2 RGS14 RGS19 RHBDF1 RHPN2 RIC8A RIPK4 RNF166 RNF183 RNF39 RNF44 RNPEPL1 ROGDI RPGRIP1 RPL13 RPL3 RTL6 RTN4R RXRA S100A16 S100A4 S1PR1 S1PR4 SAMD11 SCARA3 SDC1 SDC3 SDF4 SEC24A SEMA3B SEMA7A SEPTIN14 SEPTIN5 SFTPC SGCA SGSM3 SH2D5 SH3BP1 SH3BP2 SHANK3 SHOX SIRT7 SLC12A7 SLC16A3 SLC16A8 SLC17A9 SLC1A6 SLC25A22 SLC27A3 SLC2A4RG SLC2A6 SLC34A3 SLC35B2 SLC4A11 SLC4A3 SLC5A5 SLC66A2 SLC67A1 SLC6A6 SLC6A8 SLC7A5 SLCO4A1 SLFNL1 SMAD6 SMAD7 SMIM28 SMTNL2 SNAI1 SNN SOD3 SORBS3 SPATA45 SPEG SPHK2 SPINK8 SPPL2B SPTBN5 SRMS SRPK3 SSBP4 SSTR3 SSX5 STAB1 STARD8 STC2 SURF2 SURF6 SUSD2 SYNM SYNPO SYT8 TACR2 TAF1C TAGLN TAGLN2 TBC1D3H TBL3 TBX4 TCIRG1 TEDC1 TENT5B TGFB1I1 TGM1 TH TINAGL1 TLE5 TLNRD1 TMEM132A TMEM177 TMEM201 TMEM240 TMEM250 TMEM255B TMEM259 TMEM37 TMEM43 TNFAIP2 TNFRSF1A TNIP1 TNNT3 TNS1 TOB1 TOLLIP TOR2A TP53AIP1 TP73 TPCN2 TPI1 TPP1 TRAF3IP2 TRAF4 TRAF7 TRAPPC2L TRIB2 TRIM35 TRIM60 TRIML2 TRMT61A TRPM5 TRPV6 TSHZ3 TSPAN15 TSPAN18 TSPAN32 TSPAN4 TSPOAP1 TSPYL2 TSPYL4 TTYH3 TWIST2 TYMP U2AF2 UAP1L1 UBA7 UBALD1 UBC UBXN10 UBXN6 UCKL1 UCP3 ULK1 ULK3 UNC5B USP2 USP21 UTP6 VAC14 VAMP1 VILL VWA1 WDR1 WDR18 WDR76 WDR97 WFIKKN1 WFIKKN2 WFS1 WNK3 WNT4 WNT9A XIRP1 XKR5 YBX2 ZBTB22 ZBTB39 ZBTB42 ZBTB47 ZC3HC1 ZCCHC24 ZDHHC8 ZFPM1 ZFTA ZFTRAF1 ZIM3 ZMIZ1 ZMYND15 ZNF157 ZNF219 ZNF324 ZNF469 ZNF492 ZNF516 ZNF598 ZNF629 ZNF646 ZNF674 ZNF703 ZNF705B ZNF705D ZNF784

Column: Table3.xlsx-Supplementary_Table_3A-Supplementary_Table_3A_59_coordinated_gene_signatures_between_5hmC_in_PR_H_L_men_with_PCa_and_TCGA_PCa_gene_expression_dataset; Table3.xlsx-Supplementary_Table_3A-Unnamed_8
Genes (59): ADCY5 ADRA1A AGR3 AOC3 ASB2 ATOH8 CNTFR CPNE6 CYP2W1 DKK3 DNAJB5 EFEMP2 EVX2 FLNA FLNC GAL3ST3 GATA5 GDF7 GDPD1 GJB1 GLOD5 GNAO1 HOXD10 HSPB7 ISL1 KCNH2 KCNK3 KCNS1 KLHL30 KRT14 KRT17 KRT5 LIMS2 MRGPRF NACAD NLRP8 NTF3 PHYHIP PPP1R3C PRDM8 PRIMA1 PTGDS RASL12 RPGRIP1 SCARA3 SGCA SPEG SYNM TACR2 TAGLN TBX4 TGFB1I1 TNS1 TP53AIP1 TSHZ3 TWIST2 VILL WFIKKN2 XKR5

Column: Table3.xlsx-Supplementary_Table_3B-Supplementary_Table_3B_128_coordinated_differentially_methylated_5hmC_genes_in_PR_H_L_men_with_PCa_and_in_mixed_population_from_UCSF_5hmC_study_on_PCa
Genes (116): ABTB1 ACTN1 AGR3 ALDH3B1 AMPD2 AOC3 AP5B1 APEH BEST4 BIN3 BTG2 C1orf35 CARMIL2 CBFA2T3 CD93 CDHR5 CDK9 CENPB CILP2 CLEC2B COASY CORO1B CPNE6 CXCR5 CXXC1 CYBA DDAH2 DDX5 EFEMP2 EHBP1L1 ELOVL1 EMILIN1 FLNA FMNL1 FSTL3 GALNS GAPDH GJB1 GRAMD4 GRK1 GSDMD HDGF HELZ2 ICAM5 IRF7 ITGB2 ITPRIP KDM6B KLF2 LAPTM5 LSP1 MAGIX MAPK7 MFAP4 MGAT4B MYBPHL NINJ1 NLRP8 NR1D1 NRM NUTM2D OCM2 OSBPL5 OSM PIGQ PLEKHG3 PNKP PPIF PPP1R15A PTBP1 RAB3IL1 RASA3 RBM38 REEP4 RELT RGS14 RGS19 RHPN2 RNF166 RNF183 RNF44 S1PR1 S1PR4 SEMA7A SEPTIN14 SEPTIN5 SGSM3 SH3BP1 SH3BP2 SIRT7 SLC16A3 SLC17A9 SLC27A3 SLC7A5 SLCO4A1 SPHK2 SSTR3 TGFB1I1 TNIP1 TNNT3 TOB1 TPCN2 TPP1 TRAPPC2L TRIM60 TRIML2 TSPAN32 TSPOAP1 U2AF2 VAMP1 WNK3 ZBTB22 ZFPM1 ZNF516 ZNF629 ZNF646

Column: Table3.xlsx-Supplementary_Table_3C-Supplementary_Table_3C_Unique_5hmC_gene_signature_in_PR_H_L_men_with_PCa
Genes (550): ABHD17A ABHD18 ACADVL ACAP3 ACHE ACTR1B ACVRL1 ADAM33 ADAMTSL2 ADGRB2 ADRM1 ADSS1 AEBP1 AGAP6 AGT AGXT AHDC1 AHNAK2 AIRE AKAP17A AKT1S1 ALDH3A1 ALS2CL AMN AMOTL2 APOBEC1 ARFGAP1 ARFRP1 ARHGAP33 ARHGEF16 ARHGEF17 ASPG ASPNAT ATAD5 ATP4B ATXN7L3 B3GNT7 B4GALNT1 B4GALNT2 BAHCC1 BAIAP2 BAIAP3 BAP1 BBOF1 BCAR1 BCL6 BEGAIN BGN BHLHE40 BICDL2 BIN1 BIN2 BMF BMP4 BRSK2 C1QTNF6 C1QTNF8 C4orf54 C9orf57 CABLES2 CABP7 CACFD1 CACNA1G CACNA1H CAPN10 CARD9 CASKIN2 CBARP CBX4 CBX6 CCDC127 CCDC17 CCDC85C CCDC9B CCN1 CCND2 CCR7 CD2BP2 CD81 CDAN1 CDC25C CDC34 CDX1 CELSR2 CELSR3 CENPI CEP170B CES2 CHPF CHRNA4 CHST1 CHST3 CIC CIRBP CLCNKA CLCNKB CLEC4C CLK3 CLPTM1L CLUH CMIP CMKLR2 CNIH2 COL16A1 COL18A1 COL1A1 COL20A1 COL5A1 COL6A1 COL6A2 COL7A1 COPS9 CPTP CPXM1 CRB2 CRELD2 CRLF2 CRYAB CSF1 CSPG4 CSRNP1 CSTB CXCL12 CXXC5 CYB5R2 CYLC1 CYP1B1 CYP26B1 DCAF15 DCHS1 DDX41 DEGS2 DERL3 DGAT1 DGAT2L6 DHRS12 DLK1 DLL1 DMAP1 DNAJB2 DOK7 DPP7 DPPA2 DTX3 DUSP5 DUSP7 DUSP8 DUXA DVL1 ECM1 EDN2 EFCAB3 EFNB1 EGFL7 ELFN2 EPN3 ERICH1 ESRP2 ETS2 EXD1 EXOC3L4 F2RL3 F7 FAM131C FAM133A FAM163B FAM167A FAM86B2 FAM90A11 FAM90A12 FAM90A24 FANCD2 FBRS FBRSL1 FCAR FGF17 FGF22 FGF8 FGFR3 FGFRL1 FHIP2B FLT3 FOSL2 FOXF2 FOXO6 FTCD FURIN FZR1 GABPB2 GALNT9 GAS2L1 GATA2 GDF10 GDF3 GDI1 GIP GLIS2 GNA11 GPBAR1 GPC1 GPR108 GPR137 GPR162 GPR20 GPR3 GPS1 GPSM1 GPX3 GRIN3B GSE1 GUK1 H6PD HAS3 HAUS7 HCFC1 HCRTR1 HDAC7 HGFAC HIC1 HIP1R HLA-A HOXA11 HPCA HR HRAS HTRA3 IFIT5 IGSF8 IGSF9B IMPDH2 INF2 INKA2 INPP5A INPP5E INTS1 IQSEC1 IRF2BP1 ISYNA1 ITPKB JAG2 KCNH3 KCNK15 KCNQ1 KCNQ2 KCTD17 KCTD5 KHSRP KIF26A KISS1 KLC2 KLF10 KLF15 KLF16 KLF4 KLHL17 KLHL40 KMT5C KRT16 KRT80 LDHC LDHD LDLRAP1 LENG8 LGALS3BP LIF LMF2 LRP1 LRRC14 LRRC32 LYL1 LYNX1 LYSMD4 LZTS2 MAB21L4 MAFA MAFK MAGT1 MAP2K7 MAPK11 MAPK12 MAPK8IP1 MAT1A MATN1 MBD1 MED1 MED16 MEGF6 MEIOB METRNL MFAP2 MIB2 MIDN MKNK2 MMP14 MMP15 MNT MOB2 MRPL23 MSX2 MTA1 MTCH1 MTHFSD MUC5AC MUC5B MUC6 MUS81 MXRA8 MYBPH MYL3 MYMK MYO1G MYO7A NAB2 NANOGNB NBEAL2 NCDN NCOR2 NCR1 NECAB3 NES NEU4 NFATC1 NFKB2 NHERF2 NKD2 NLGN2 NLRP2 NLRP5 NME5 NOC2L NOTCH1 NPHS1 NPTX1 NR2F2 NSMF NT5DC2 NUP155 NUP210L NXPH3 OPLAH OPN4 OSR1 OTUB2 OTX1 PANK4 PCARE PCGF1 PCYT2 PDCD1 PDCD2L PDGFRB PDLIM2 PER1 PFKL PGF PGGHG PGLYRP2 PHETA2 PHF23 PIP5K1C PITX1 PITX2 PLA2G10 PLA2G3 PLCH2 PLD4 PLEC PLEKHG4 PLEKHH3 PLEKHN1 PLEKHO1 PLIN1 PLXNA1 PLXNB1 PLXNB2 PLXNB3 PODN POMGNT2 PRDM13 PRDM16 PRMT2IP PRR35 PRR7 PRRT1 PTGDR2 PTGR3 PTGS1 PTPN22 PUF60 PXDC1 QRFP RAPGEF3 RARA RASSF4 RBBP8NL RBM15B RECQL4 REM2 RHBDF1 RIC8A RIPK4 RNF39 RNPEPL1 ROGDI RPL13 RPL3 RTL6 RTN4R RXRA S100A16 S100A4 SAMD11 SDC1 SDC3 SDF4 SEC24A SEMA3B SFTPC SH2D5 SHANK3 SHOX SLC12A7 SLC16A8 SLC1A6 SLC25A22 SLC2A4RG SLC2A6 SLC34A3 SLC35B2 SLC4A11 SLC4A3 SLC5A5 SLC66A2 SLC67A1 SLC6A6 SLC6A8 SLFNL1 SMAD6 SMAD7 SMIM28 SMTNL2 SNAI1 SNN SOD3 SORBS3 SPATA45 SPINK8 SPPL2B SPTBN5 SRMS SRPK3 SSBP4 SSX5 STAB1 STARD8 STC2 SURF2 SURF6 SUSD2 SYNPO SYT8 TAF1C TAGLN2 TBC1D3H TBL3 TCIRG1 TEDC1 TENT5B TGM1 TH TINAGL1 TLE5 TLNRD1 TMEM132A TMEM177 TMEM201 TMEM240 TMEM250 TMEM255B TMEM259 TMEM37 TMEM43 TNFAIP2 TNFRSF1A TOLLIP TOR2A TP73 TPI1 TRAF3IP2 TRAF4 TRAF7 TRIB2 TRIM35 TRMT61A TRPM5 TRPV6 TSPAN15 TSPAN18 TSPAN4 TSPYL2 TSPYL4 TTYH3 TYMP UAP1L1 UBA7 UBALD1 UBC UBXN10 UBXN6 UCKL1 UCP3 ULK1 ULK3 UNC5B USP2 USP21 UTP6 VAC14 VWA1 WDR1 WDR18 WDR76 WDR97 WFIKKN1 WFS1 WNT4 WNT9A XIRP1 YBX2 ZBTB39 ZBTB42 ZBTB47 ZC3HC1 ZCCHC24 ZDHHC8 ZFTA ZFTRAF1 ZIM3 ZMIZ1 ZMYND15 ZNF157 ZNF219 ZNF324 ZNF469 ZNF492 ZNF598 ZNF674 ZNF703 ZNF705B ZNF705D

Column: Table4.xlsx-Supplementary_Table_4A-Supplementary_Table_4A_Differentially_methylated_genes_in_aggressive_tumors_compared_to_indolent_tumors_in_PR_H_L_men_with_PCa
Genes (78): ABHD1 ANKRD46 ANXA13 ARHGEF35 ARMC2 ASAP1 ASGR1 ATG5 ATP6V1C1 BCCIP CABYR CCDC122 CCNA1 CHMP7 COG3 COX6C DCAF13 DEFB107B DGKG DNAH9 DTD1 EIF2AK3 ERBIN EVC2 EXT1 FAM124B GRAP2 HECA HS3ST6 KANSL1 KLK10 LYN MAP3K1 MAP7D2 MATN2 METTL24 MTSS1 MTX3 NCALD NDUFAF7 NDUFB9 NLN NUDT15 NUP88 ODF4 PDE8A PELP1 PIF1 PIK3R6 PIR REN RNF19A RPL30 SCART1 SCG5 SLFN5 SNX2 SPIDR TADA1 TOM1L1 TRIM38 TRIM43 TRMT6 TRPM1 TSTD2 TYW2 UBR5 UCHL1 WNT8B WWC1 XKRX ZBTB5 ZNF175 ZNF2 ZNF343 ZNF525 ZNF624 ZNHIT3

Column: Table4.xlsx-Supplementary_Table_4B-Supplementary_Table_4B_Association_of_PCa_aggressiveness_with_gene_expression_levels_of_92_111_differentially_methylated_genes_in_PR_H_L_men_with_PCa
Genes (76): ABHD1 ANKRD46 ANXA13 ARHGEF35 ARMC2 ASAP1 ASGR1 ATG5 ATP6V1C1 BCCIP CABYR CCDC122 CCNA1 CHMP7 COG3 COX6C DCAF13 DGKG DNAH9 DTD1 EIF2AK3 ERBIN EVC2 EXT1 FAM124B GRAP2 HECA HS3ST6 KANSL1 KLK10 LYN MAP3K1 MAP7D2 MATN2 METTL24 MTSS1 MTX3 NCALD NDUFAF7 NDUFB9 NLN NUDT15 NUP88 ODF4 PDE8A PELP1 PIF1 PIK3R6 PIR REN RNF19A RPL30 SCART1 SCG5 SLFN5 SNX2 SPIDR TADA1 TOM1L1 TRIM38 TRMT6 TRPM1 TSTD2 TYW2 UBR5 UCHL1 WNT8B WWC1 XKRX ZBTB5 ZNF175 ZNF2 ZNF343 ZNF525 ZNF624 ZNHIT3

Column: Table5.xlsx-Supplementary_Table_5A-Supplementary_Table_5A_Association_of_5hmC_levels_in_cfDNA_of_94_111_differentially_methylated_genes_with_PFS_in_PCa_patients_from_mixed_origin
Genes (77): ABHD1 ANKRD46 ANXA13 ARHGEF35 ARMC2 ASAP1 ASGR1 ATG5 ATP6V1C1 BCCIP CABYR CCDC122 CCNA1 CHMP7 COG3 COX6C DCAF13 DEFB107B DGKG DNAH9 DTD1 EIF2AK3 ERBIN EVC2 EXT1 FAM124B GRAP2 HECA HS3ST6 KANSL1 KLK10 LYN MAP3K1 MAP7D2 MATN2 METTL24 MTSS1 MTX3 NCALD NDUFAF7 NDUFB9 NLN NUDT15 NUP88 ODF4 PDE8A PELP1 PIF1 PIK3R6 PIR REN RNF19A RPL30 SCART1 SLFN5 SNX2 SPIDR TADA1 TOM1L1 TRIM38 TRIM43 TRMT6 TRPM1 TSTD2 TYW2 UBR5 UCHL1 WNT8B WWC1 XKRX ZBTB5 ZNF175 ZNF2 ZNF343 ZNF525 ZNF624 ZNHIT3
